Paper: PMC11291931
Source: Rummagene, which extracts columns of genes from supplementary tables. Genes are given as human symbols even where the study used another organism, and not in the table's order.

Column: 41467_2024_50726_MOESM1_ESM.pdf-3-Unnamed_1
Genes (22): MACROD2, MAP3K1, LPL, NAALADL2, GPN3, MCF2L, LARS2, GOLGA3, USP3, MITF, SLC30A10, ABHD12, PRKN, ADH1B, OGFOD1, OR5W2, ITSN2, LMBRD1, ABCG2, POU2F3, AADAT, SCARB1

Column: 41467_2024_50726_MOESM1_ESM.pdf-4-Unnamed_1
Genes (35): LPA, ESR2, TM6SF2, ANGPTL4, MRPS22, KLF14, APOB, SSTR5, ALOX15, TCF7L2, SMARCA4, ZPR1, CELSR2, TERT, CPS1, TRIB1, COBLL1, HMGCR, LPL, ARHGEF3, ANK1, HK1, CMIP, PLTP, CEACAM16, GSTA1, UNC79, SLC12A2, HFE, CETP, RSPO3, PCSK9, APOE, ABCG8, SMOX

Column: 41467_2024_50726_MOESM4_ESM.xlsx-Sheet_1-Unnamed_3
Genes (242): MEAK7, SH2D6, ADH1B, EIF4G3, PDCD4, CAPN14, HGSNAT, LRRC55, CCL28, NYAP2, UBXN7, WDFY3, DHRS12, CCNA1, CDK7, LARS2, KBTBD8, ZNF429, EYA1, THOC1, ZNF92, DLGAP1, CHSY1, WWOX, FANCL, PTGR3, OPTC, NIBAN1, GP6, CTCFL, SLFN12L, ANAPC5, MSH6, TOM1L1, LPL, CCBE1, CTSF, SCARB2, ACVRL1, UNC5C, ZEB2, ITSN2, GPAM, NFE2L3, NRIP1, ABCG2, PLCB1, KLHL8, NOA1, MCF2L, DCAF12, SYCP2L, FBXO42, NSMCE2, BSPRY, PLCL1, RFTN2, COMMD4, ASAP2, NDUFV2, MSX1, KLF14, RPL10L, MTF2, TEX44, AADAT, TM4SF18, ARHGAP15, CHST13, SMLR1, OR5W2, DOCK8, TPT1, MAP2K7, MRAS, CUEDC1, ATXN7L1, NR4A3, MS4A14, SEMA6D, RSPO3, CDKAL1, EXOC6B, NMNAT2, BNIP3L, WDR26, SPX, SLC30A10, MS4A6A, GPR156, GABRG3, SLITRK6, KCNE3, OGFOD1, TSEN2, CCNE1, ZBTB7B, CEP162, TBCEL, PAM, SPATA20, ZNF367, ZMAT3, CXADR, MACROD2, TMEM158, SUN1, MAP3K1, SMAD4, MITF, NOL4L, SNRPF, CPEB2, SLC22A4, NINL, SCAPER, EPB41L5, IGF2BP1, NHERF2, PCBD1, POU2F3, IVL, ACSS1, GLCCI1, POLR2A, SDCBP, SPMIP3, KDM2B, EYA2, PROX1, SYK, GPN3, LMBRD1, RGS7BP, AP3B2, LARP1, SMIM30, RRH, RAI1, SLC2A2, ZBTB16, SLFN13, FNBP1, ACTR10, SESN2, PAFAH1B1, PUM1, DST, ERICH1, SBF2, PRMT6, SKAP2, ACTG1, ABCA1, PTPRH, PSMD3, ARK2N, FGFR3, METAP2, CDH5, ADGRL4, BARD1, COL1A2, EIF3F, NEO1, JMJD6, SNX19, GIPC2, RNF150, L3MBTL3, ABHD12, PSTPIP1, FBXO34, DGKG, ZNF638, ITGA1, USP3, SLC31A2, ARHGAP28, C18orf21, DAP, NSL1, SCARB1, XRCC2, THADA, ADGRG7, TCF7L2, CMC1, BEND7, ARHGEF3, TMC3, CPPED1, PRKN, DNAAF4, SGPL1, IGF2BP2, ERG, STX7, PDGFC, KYNU, PANK1, KLF6, ANTXRL, LEPR, ASXL2, GPR65, FBXW2, RNASE2, JUN, TMEFF2, MLLT10, FAM117B, PIK3C3, PIP5K1B, FHDC1, MAFB, LINGO4, JAG2, AFF1, NAALADL2, DIPK1A, HAS2, TIMD4, SIRPA, INPP5E, PDGFD, SLC37A3, UTP4, WT1, ELAVL2, TAOK1, MAML2, ATXN7L3, ANO1, ERF, TFAP2D, E2F2, BPI, GOLGA3, RNH1, FTO, LTBR

Column: 41467_2024_50726_MOESM5_ESM.xlsx-Replication_results_in_UKBB-Unnamed_1
Genes (61): HK1, PNPLA3, UNC79, JMJD1C, FTO, KLF14, ESR1, PLTP, SLC12A2, SMOX, HMGCR, IKZF1, AKR1C4, RSPO3, CETP, TCF7L2, LPL, CD276, TM6SF2, GCKR, SEC16B, LPA, CELSR2, ANK1, ESR2, CMIP, PCSK9, KDM2B, APOB, HFE, TRIB1, ABCC8, ATG16L1, CFAP251, IRS1, COBLL1, SSTR5, NSF, TMEM18, ABCG8, HNF1A, CEACAM16, FAIM2, ZPR1, CUX2, CPS1, CD300LG, ANGPTL4, TMPRSS11E, ALOX15, NPEPPS, OBP2B, CD164, ZBED3, ARHGEF3, SURF6, GSTA1, APOE, MRPS22, TERT, SMARCA4

Column: 41467_2024_50726_MOESM6_ESM.xlsx-Sheet_1-Unnamed_3
Genes (382): GABRG3, SYCP2L, TMEM161B, SPATA20, NRIP1, PLCL1, NSL1, CCL28, NEO1, EYA1, SEC22A, FBRSL1, CUEDC2, STAT3, SIRPA, ENPP3, CDC5L, H2AZ2, ANAPC5, CTCFL, JAZF1, FTO, MPRIP, MACROD1, NYAP2, MICB, ERG, NDUFV2, SGPL1, TIMD4, PDGFC, HGSNAT, TMEFF2, ITSN2, CRIM1, EPHB1, COL4A1, CDKAL1, DHRS12, SYK, PSMD3, IVL, RGMB, NCOA7, HAS2, KCNE3, ZNF638, SCARB2, GLDC, LINGO4, TP53BP1, RNF150, ATXN7L1, KLF6, INPP5E, PLCB1, BRWD1, NIBAN1, CEP162, EXOC6, NAALADL2, EYA2, RSU1, PTGR3, E2F3, RNASE2, FUT2, SPTBN1, KYNU, PIP5K1B, CWC27, RNF144B, FAT3, TEX44, DST, SEMA6D, MCF2L, DAP, ANO1, NR4A3, EIF4G3, SLC20A2, CCBE1, JMJD6, LARP1, BNIP3L, PFKM, ABCG2, AFF1, PRDM14, OPTC, MLLT10, SMIM30, ZBTB7B, PIM1, PLXND1, KLHL8, ACSS1, SNRPF, PANK1, SLC31A2, POLR2A, GOLGA3, WDR26, SIX3, SLC2A2, ARL17B, ZCCHC24, MAML2, DOCK8, RAD23A, PNPLA3, PDGFD, PRMT6, GPC5, TBCEL, SPSB1, SLC22A3, PGPEP1L, PID1, EXT2, FBXO42, ZNF92, SENP7, MRAS, FGFR3, ANKH, PTPRH, NFX1, SMAD4, PCSK5, LCORL, MITF, SLCO1B1, SLFN12L, LARS2, KDM2B, ERF, CBL, ANTXRL, SNX19, ARL14EP, BCKDHA, FBF1, NOL4L, METAP2, PAM, RFTN2, FAM117B, WBP4, ARHGEF3, IGFBP3, AMPD3, RNH1, SCARB1, CPEB2, DEGS1, KCNG2, GP6, PSTPIP1, MTF2, CXADR, UBXN7, BCL2, RAI1, MTOR, ARK2N, RBM27, ACTR10, JAG2, KBTBD8, PTPN23, EPB41L5, ELAVL2, ATXN7L3, HIVEP3, IGF2BP1, TM9SF2, SPMIP3, OR5W2, ADGRL4, GXYLT1, MTMR3, IGF2BP2, MYD88, PIK3AP1, NFE2L3, NSMCE2, COL1A2, LEPR, GPN3, ARHGAP15, TM4SF18, PIP5KL1, UNC5C, TET2, HHEX, SLITRK6, MACROD2, ITGA1, PRKN, GNA11, MAN1B1, DIPK1A, LMBRD1, ABHD12, CPPED1, DNAAF4, USP25, KCNK5, SLC30A10, FBXW2, CCR8, SDC1, TOM1L1, ST3GAL3, FMN2, MTNR1B, RSPO3, NINL, FNBP1, PALLD, PGCKA1, SBF2, TFAP2D, MSX1, AADAT, NFE2L1, CTSF, OSBPL6, SLC35D3, RGS7BP, SLFN13, BIN1, PGM1, FUT8, C18orf21, DCAF12, ARHGAP24, CYP19A1, ADH1B, BANP, E2F2, FBXO34, ERC1, ACTG1, SERPINA1, MEAK7, CHSY1, ABCA6, MLIP, TNFSF13B, JUN, NMNAT2, CCDC50, ASXL2, OGFOD1, ABCA1, NOA1, XRCC2, FAM110A, AFMID, TSEN2, KRT8, RAB2A, MSH6, SPX, LRRC55, DIRAS2, FHDC1, NCAM2, PIK3C3, TPT1, ADGRG7, FANCL, RPL10L, THOC1, BNIP1, BSPRY, SH2D6, CMC1, MS4A6A, SLC22A4, RNF215, GAS6, SKAP2, GPR156, CAPN14, PDCD4, DLGAP1, THADA, PUM1, ERICH1, CCNA1, CC2D2B, PRXL2A, RERE, COL4A2, CDH5, KIF27, LPL, ACVRL1, ASAP2, MS4A14, FBP2, L3MBTL3, HECTD4, TMEM158, BEND7, SMLR1, NKAIN1, DGKG, POU2F3, PACSIN2, NYAP1, LTBR, CSNK1G3, MAP2K7, SETD1A, TAOK1, SPRY2, WT1, ZNF367, COMMD4, BPI, EXOC6B, WDFY3, PROX1, WDR35, TCF7L2, USP3, GLCCI1, CHST13, USP47, TRIM46, ZPLD1, CUEDC1, ID4, NPC1, SDCBP, UVRAG, PKN2, SCAPER, SLC37A3, ARHGAP28, DUSP6, ARHGAP26, BARD1, ZBTB16, GPR65, EIF3F, SUN1, PCBD1, HDHD5, GIPC2, UTP4, RRH, ZNF429, GREB1, KLF14, EIF5, PAFAH1B1, LAD1, ADCY9, STX7, MLXIP, CCNE1, CDK7, HEMK2, SESN2, WWOX, PARP10, GPAM, ZEB2, POR, CTNNAL1, TMC3, MAFB, NHERF2, ZMAT3, MAP3K1, AP3B2
